Gene lists read by software from the paper's tables and supplementary files (Rummagene). Names were converted to human gene symbols, whatever the organism studied; row order is not kept.

Genes (914): KCNAB3 NLRP6 C1QB SLC15A3 RHOH LAX1 SAMD9 GSC HLA-DRA FABP3 LCK H2AC14 ARL11 NNMT LIMD2 TMEM176A LTF ESR2 CD7 SORCS2 CCDC28B H3C3 TEDC2 H2BC7 FERMT3 BATF2 MS4A1 LOC728743 FAM131B PATL2 GPR19 PECAM1 ARID5A ACAP1 TPST2 UTS2 CIITA SLC8A3 LY9 PLCG2 PTPN22 JUNB PLIN4 HLA-A LAG3 BMP6 COXFA4L3 CAMK4 HAS2 SH2D2A HCK KSR1 TLR10 CD22 ASTL PNOC CARMIL2 SH3BP1 TIGIT LRRC4C BCAN MN1 CHKB ERAP2 TMC8 MEOX1 SIM2 CCR2 CCDC154 KCNK12 ADA2 CD3D HLA-G TICRR RGL4 MARCHF1 VAV1 ROPN1 CR1 CCR7 CD247 MFNG CXCR5 KCNJ10 MAP4K1 TTC24 ENO2 GIMAP4 EHBP1L1 CSF3R ADAMTS4 PGGHG DQX1 BATF KYNU GPR4 MYO7A ST8SIA2 PACSIN1 NRP2 UBE2L6 LRRC4 BHLHE22 PRDM1 FYB1 ITGB7 GPR183 IER5 QPRT THEMIS2 EOMES GIMAP1 HOXA1 GPX3 MMP25 SAMD14 ITGB2 SERHL2 MICAL1 IL7R CCL8 EMILIN1 PTPRO RIMBP2 C8G TMEM150B DOCK2 CD52 TNFRSF4 HCLS1 MYOM3 MYO1F UCN CD72 CYP39A1 RELB PIEZO2 FGD2 SELPLG NELL2 IFIT3 PIM1 ITGAL FCRL4 ADRB1 IPCEF1 CCL2 HELZ2 ARHGAP9 H3C13 FLT4 EXOC3L4 PLEK TNFSF8 DOK3 TBC1D10C HLA-DRB5 PYHIN1 CENPI OR9H1 BTN3A2 SPMIP1 IL2RB HTN1 IGFLR1 CYBA SERPING1 CD1A ITK APOL3 CD1E SUSD2 BMP2 AMDHD1 GPSM3 ADAMTS10 TPSAB1 HLA-DMA NUTM2D KLHL6 HMCN2 NLRC3 BATF3 RASA3 RGS19 STX1B FBLN1 CACNA1I CLU TYROBP AEBP1 RUNX3 KLF2 FCGR2B ACSL5 P2RX1 SOX18 COL1A1 PLXND1 IKZF3 ANO9 GZMM BIN2 CXCL14 BLK SP110 RBP4 GGT5 ST6GALNAC4 MDGA1 CROCC2 BTN3A3 CD96 OAS3 CDKN2A KLHDC7B LRRC15 CSF1R TRPV3 TERT H2AC11 HLA-C MCOLN2 RHEX RADX CCR5 FUT7 SLC68A1 NLRP1 CNR1 IRF8 HDC CLDN11 SYCP2L ZAP70 GRAP2 CD38 TNFSF14 PTPN6 CR2 TNFSF4 DOCK8 LCP2 BEST4 FLI1 MYBPC3 FCRLA SPN SIGLEC1 ADCY7 GFI1 JSRP1 IL1B CD8A IL21R WDR62 PLEKHG2 MARCO PLIN1 JAK3 APBB1IP CNR2 RNASE6 MYBL2 CXCL11 SLC7A3 SEPTIN1 MPEG1 OASL COL4A3 PLA2G2D TBX18 CD209 KCNA3 SLC16A3 HLA-DMB SERPINF1 GPR171 SH2D3C TBX6 LAT2 PRKCB ALOX5 CRISP3 PCOLCE PSMB10 HES2 NKG7 TCL1A RGS1 MAPK12 SLA PMAIP1 SCN1B C1QC NRARP IL17D ZNF215 RUFY4 C1R SLC24A4 VPREB3 NCF1 ADRA2A GFRA2 SLAMF8 ANK1 STX11 PDCD1LG2 AJM1 IL12RB2 IKZF1 MILR1 RPGRIP1 LILRB3 IRF4 CD1B PARVG PARP14 FMNL1 EML6 RAB37 MS4A7 GBP5 PBX4 GNG2 ZNF831 CPM BRICD5 CD1D IDO2 PSTPIP1 B2M KCNA2 CILP SOCS3 HLA-DQB2 STAT1 GPR25 APOE GNGT2 RERGL GNG4 PPP1R18 TNFRSF9 GNRH2 GTF2H2C PREX1 SHISAL2A GPR18 KIAA1210 LEF1 SFRP2 PSMB9 ALPK2 CSMD2 NCF4 PLEKHO1 CD84 P2RX5 P2RY10 CCL19 CTSC CD28 FN1 CD2 TMEM140 POU2F2 PLEKHO2 WNT11 OLFM1 LCN10 PFN4 NCKAP1L COL4A4 CDH23 ERFL NOS3 CD53 CHST11 CSF2RB TAGAP CD79B GJD3 ANKDD1A GIMAP8 RENBP TIAM1 CALHM2 HLA-DQA2 STBD1 CYP2S1 TWIST1 NCF2 BLNK SEPTIN3 ST6GALNAC6 OSBPL3 SLC2A3 LYLDT1 WDFY4 PLA1A SLCO2B1 EMILIN2 ICAM1 GPR82 CHRFAM7A EPSTI1 CD80 ECT2L PNCK RCN3 CCL18 SLAMF6 NKAIN1 NEURL2 FXYD7 IL7 APOL1 CD3E NRROS SNX32 AURKB TPRG1 HLX STAB1 FCRL1 IFNAR2-IL10RB AMZ1 KRT23 FPR3 TMEM255B ULBP3 ODAD4 ACTR3B HOXC4 SELE FGD3 NPPC BANK1 PARVB SLC2A6 HMOX1 RADIL PIF1 CD8B SLFN12L TNN CLEC2B IL32 CD48 MX2 HLA-B ARHGAP15 COL18A1 CD86 SAMD11 CCN5 GRM7 CCDC88B CLEC4F GZMB RASSF2 CASP10 H3C10 PLPP7 TTC16 GRAP LTB DOCK10 SCML4 SUSD3 XCR1 APOBEC3G SIRPG ENPP7 ADAMTS8 CR1L LILRB4 CCL4 HCST HAAO CD3G TNFRSF1B FLT3LG CD244 SLAMF1 TAP1 DRP2 IL3RA P2RY8 CIDEC CXCR6 HVCN1 CD4 DOK2 CDHR1 MMP3 STK10 TRIM22 CDC25B SLC12A3 CARD11 SELL PLAAT4 TNFRSF10C ANXA2R S1PR4 GCNT2 HLA-DPA1 GPR55 IRAG2 FYN CIMAP1B CRIP1 TMEM200A PIK3CG SKAP1 CCDC187 CD300C DLX4 ITGA4 SAMD3 ASGR2 BCL2L14 NMUR1 HOXB3 IFFO1 TLR7 ADGRB2 TNFRSF18 CORO1A PPP1R16B CUX2 IFI44 KCNAB2 RIMS2 ZNF300 CCR1 ZBTB32 MGAT3 ADD2 PTGER2 IL17REL C11orf21 UNC13A SYNGR3 PLXNA4 SPI1 THY1 MX1 CCL13 HLA-DRB1 CELSR3 MATK SLCO5A1 CD74 PAX5 CYFIP2 SPOCK2 MUC7 RIPOR2 SPIB TNFSF13B AGAP2 ARHGAP45 PLXNC1 ADAM19 MEI1 CCDC170 ARHGAP22 NLRC4 SCUBE3 ANKRD30BL CXCR3 GBP1 FANCA MGAT5B GMFG C16orf54 E2F3 CYSLTR1 DUSP2 GIPC2 SCX IGFBP3 C1S SH2D1A P2RY6 SH2B2 PARP15 ADA CMTR2 ETV7 GAL3ST1 HLA-DPB1 FBXO39 OLFML1 TNFRSF8 TMEM119 SYNDIG1 SLC1A3 RHBDF2 ADRA1B PAQR6 ALKAL2 FLT3 DUSP5 NFKBID IL27RA BCL2A1 CBX2 CD207 H2BC17 IL6R KMO CCR4 RAC2 TNF TMEM176B C2 IL18 NYAP2 PHF24 LZTS1 HLA-E TGM2 LGALS2 ITGAX SLC17A9 ESPNL CYBB NLRC5 C8orf88 SLC47A1 PTPN7 IGLL5 CLMB SHISAL1 PPP1R9B ANKRD44 ICAM5 RCSD1 H1-5 TFEC IL12RB1 GYPC CD300A MMP12 TNFRSF13B IFITM1 FOXP3 GRID1 PRKCQ COL6A2 CD6 SUSD5 PIK3R5 ALOX5AP CD1C ACKR1 RGS16 SYT11 MIOX JAML MT2A PTPRC SNX20 LAPTM5 C17orf67 MYO1G PTGDS SCN11A COMP GIMAP2 TMEM217 KIF19 ADRA2C CLEC17A SEMA6B H3-7 SCIMP ENPP2 GRIN3A IGSF6 TNFAIP2 TMCC2 NDUFA7 LOC124903372 KCTD17 TAS1R3 APLNR CTSW CNRIP1 PRF1 ABI3 IL2RA PLD4 TASL PIM2 TCF7 CFAP54 STC2 ZBP1 GPR132 HDAC10 TIPE2 DPP4 RELT FCMR FAM216A ZC3H12D E2F8 CD180 SASH3 EVI2B UNC13D CD19 FMNL3 ID1 GAPT CCL22 SAMD9L FAS CD79A ADGRD1 CXCL13 POU2AF1 FCRL5 ARHGAP30 GBP4 ICAM2 IL4I1 CCDC69 ADAMDEC1 LPAR5 C4orf50 LOXL1 FER1L6 CDKN1A IGF2BP3 DPEP1 MYO7B CXCL10 TYMP BST2 TRIM46 SPAG4 SIGLEC8 FCRL3 VNN1 TGFB1 SIGLEC10 MZB1 SIGLEC6 ARHGAP4 RASGRP2 CYTH4 DENND1C FGF18 CST7 IFITM2 ADAMTS14 AKNA ISG15 TRPM2 CD27 TOX2 DENND5B NOVA2 CCL21 TNFRSF13C CD40LG CALML6 PROB1 CALHM6 GZMK RHOF GIMAP7 PARP9 H3C8 MYOZ3 NUGGC IDO1 NFAM1 LILRB2 ATF7IP2 TRAF3IP3 THBS2 LIPE NKX6-3 AOAH CFAP157 IRF1 STAMBPL1 CPNE5 TBX21 CHI3L1 PAPLN GTSF1 NPL CLEC10A FSCN2 CLIC3 CCL24 PTTG2 C1QA CLIP3 CNMD CRB2 KIF21B LRP8 HAPLN3 NTNG2 CHIT1 HTR7 BTK MCM10 CCRL2 FGR PDE1B TRAF1 XAF1 TMEM86B OAS2 ARHGAP25 IGFBP7 POU3F3 PAPPA GATA2 FBXO41 RORB SIT1 SELP GPR68 TNFRSF25 TRPV2 TXNDC5 SP140 DNAH11 BLID H2BC14 APOBR RASAL3 DYSF PGAM2 LGALS9 RFTN1 UTS2R TBXA2R FOXC2 GPR174 IL10RA TOR4A ODAD1 TSPAN32 ADAM8 SPP1 ATP8B3 AHRR STEAP1B FCRL6 SERPINB9 LEP TESPA1 FCN1 ICOS PI3 SLA2 CYSLTR2 SLC25A18 CXCR4 ADGRG5 DUSP18 PIK3CD FAM78A HOXB2 TNR MMP9 HLA-F RASGRP1 NIBAN3 HLA-DOA VIPR2 PROCA1 COTL1 ITGAD DOCK11 CD163 H1-3 SLAMF7 SOCS1 CCN4 LY86 ART4 PCED1B CD37 ADH1B ITGAM DPEP2 ADAMTS15 GDF15 FCRL2 GBP3 CXCL9 JAKMIP2 LCNL1 WAS TRPV6 CCDC141 GP1BA EPHB2 C3 SAMSN1
Column: Table1.xlsx-Human_SjD_vs_HV_DEGs-ENS_ID

Genes (918): CD37 SEMA6B MPEG1 RCSD1 GIPC2 UTS2 TMEM119 GFI1 KIF21B CACNA1I BATF3 FCRL6 DLX4 STEAP1B GRM7 FABP3 HAAO RUFY4 TNF SERPINB9 GYPC CLIP3 HVCN1 TNFRSF8 CASP10 KCNA3 FCRL2 CCDC88B CCL18 VAV1 FAS MATK CD247 SLFN12L THBS2 SPI1 RASSF2 MYO1F COL6A2 TNFSF4 SLC47A1 XAF1 ZNF215 CYFIP2 CDKN2A PIK3CG GGT5 CCDC28B CCR2 ADAM19 C1R KSR1 TMEM255B MYBL2 SASH3 CMTR2 CELSR3 RAB37 ADAM8 CENPI NUTM2D CD3D CRISP3 CLU CLEC2B ANKRD30BL NFAM1 MX2 CNMD C4orf50 MAPK12 CD79A KCTD17 FAM78A MGAT3 UNC13A GPR18 CORO1A ZBP1 SP110 PRF1 CNR1 JAML ESR2 TMEM217 PTGER2 IL12RB1 RAC2 RIMBP2 GSC NOS3 TYMP SKAP1 PAX5 DQX1 SEPTIN1 TGM2 CR1L PAQR6 PLAAT4 IFFO1 P2RX5 ADGRG5 CD1C PTPN6 PTPRO SIGLEC6 CXCL14 SLC2A3 CXCL13 NIBAN3 ERAP2 SYT11 LILRB2 TASL DUSP2 KYNU NEURL2 CROCC2 ART4 SELP GRAP TPSAB1 NCF4 CSF2RB CYTH4 MYO7A HCLS1 KCNK12 FSCN2 TPRG1 NLRP1 PIK3CD KIF19 SLC7A3 SH2D1A IL21R GPR183 NLRP6 STC2 RPGRIP1 DPEP1 GNRH2 IGL PGAM2 TESPA1 ICOS NCOR2 CSF3R RASGRP2 ADA2 EOMES STAT1 SUSD5 SYNDIG1 H3C10 HELZ2 DENND5B LIMD2 SLC12A3 BANK1 CALHM2 RHEX SAMD9 CXCL11 SYCP2L COXFA4L3 PROCA1 MS4A1 ARHGAP30 SH2B2 APOL1 RERGL ZNF300 CILP SH3BP1 HMOX1 TYROBP PLCG2 DPP4 CD163 IRF8 MT2A DPEP2 SPAG4 C3 CCDC141 APBB1IP TNFRSF4 ICAM1 IER5 CD80 CXCR6 C8orf88 GIMAP7 KIAA1210 HLA-G AHRR MMP25 ST6GALNAC6 LOXL1 IL4I1 PSMB10 GNG2 RADIL IGF2BP3 ITGB7 C1S GRID1 BTN3A3 NPL TIAM1 NRARP PACSIN1 OAS3 HLX TMEM86B RHBDF2 PI3 ESPNL TAS1R3 SPOCK2 HLA-C PLXNC1 CCL4 GPR171 CD209 THY1 IGFBP3 CDKN1A PTPRC NUGGC NYAP2 GAL3ST1 CD2 NOVA2 TCF7 MN1 CYSLTR2 IDO2 GRIN3A RIPOR2 S1PR4 SFRP2 IL3RA LOC102723407 CCL13 RHOF SLAMF8 TNFSF13B LTF TGFB1 CD22 RCN3 ITGAL BIN2 GFRA2 CR1 ZBTB32 PATL2 APOL3 HLA-DOA ADAMTS4 PRKCQ TNFRSF9 GTSF1 SHISAL2A PIM2 AURKB PLEKHO2 SH2D3C MDGA1 HOXC4 IL27RA IGFLR1 SERHL2 NELL2 HLA-DRB1 RNASE6 SPN KRT23 ID1 APOBR CYSLTR1 LOC102724971 VNN1 H2BC14 ARHGAP25 CD79B CCL2 CCRL2 CNR2 CTSC PBX4 MYOZ3 HTN1 JAK3 EML6 HDAC10 ARHGAP15 IL2RB PDCD1LG2 PNCK LEF1 ACSL5 PLA2G2D STAMBPL1 WDR62 CD300C HLA-DMA H2AC14 ADD2 NCF2 C1QA PARP15 GPR82 PARP9 ANK1 SAMD3 ADAMTS8 PFN4 CFAP157 LRRC4 AGAP2 MAP4K1 FUT7 IRF1 HLA-E TIPE2 NCF1 GRAP2 IPCEF1 ASTL BLID TNFRSF13C TBX21 DOCK10 TMEM176A TCL1A PGGHG ST6GALNAC4 C16orf54 PSTPIP1 ADAMTS15 HLA-DMB DUSP18 HLA-B CAMK4 AOAH ABI3 NNMT TNFRSF25 SPMIP1 CD3E CD86 GIMAP1 HLA-DQA2 TRAF3IP3 PTGDS MYO7B SOCS3 IL1B SHISAL1 TICRR TMEM176B PYHIN1 GJD3 ITK COL1A1 CCL22 ERFL PLEKHO1 TNFSF14 MMP12 GPR132 SAMSN1 H3C3 BTN3A2 CCDC170 RGS1 TRPV3 CD1B CD1A TMC8 NTNG2 LCN10 SLC8A3 CXCL10 MYOM3 CYBB LAT2 GPX3 COTL1 WNT11 LTB C8G ATF7IP2 ARID5A MILR1 SCIMP LGALS2 APLNR FLT3 CD28 ECT2L PSMB9 ARHGAP4 GZMM FBXO39 ENPP7 TMEM140 TLR7 TRIM22 ALKAL2 SIT1 PLIN4 DNAH11 ULBP3 PARP14 STX1B IGFBP7 CXCL9 PLPP7 IFI44 GBP3 CNRIP1 JUNB KCNAB2 PPP1R9B FCN1 SIGLEC1 GBP1 IL17REL HTR7 GATA2 SNX20 SLC16A3 OASL GCNT2 CD38 COL18A1 FYN DOK2 ADRA1B HOXB3 FCRL5 BCAN HES2 TRPV6 ALPK2 H2AC11 UBE2L6 GTF2H2C SNX32 RADX SPP1 HLA-F CUX2 H3C8 LRRC4C GP1BA CYBA KCNA2 PHF24 PRDM1 ATP8B3 MYO1G IL18 CLIC3 CCDC187 CD1E MZB1 CD52 GDF15 CD180 NLRC5 SLAMF1 EHBP1L1 PMAIP1 DYSF ADH1B PAPLN FPR3 RIMS2 ADAMTS10 DENND1C MS4A7 IKZF3 UNC13D ANXA2R ACAP1 HAS2 SLCO5A1 FLT4 KLF2 TIGIT BHLHE22 JAKMIP2 TRPM2 CD40LG BMP2 MCOLN2 GIMAP8 VIPR2 PDE1B PIEZO2 EXOC3L4 ANO9 APOE NLRC3 BTK MEI1 PLA1A ITGAX DOCK2 ADGRB2 FER1L6 SCUBE3 ADAMDEC1 XCR1 COL4A4 RGS19 FANCA HLA-DQB2 MX1 DOCK8 MGAT5B CD244 TMCC2 BMP6 CD96 CDH23 PCOLCE LCNL1 LRRC15 ZAP70 PAPPA APOBEC3G ROPN1 COL4A3 IGLL5 LCK NPPC FBLN1 HOXB2 TRAF1 OSBPL3 OR9H1 PLEKHG2 NFKBID CD53 CD19 FLI1 CD207 H1-3 SH2D2A GPR19 SERPINF1 SCX SORCS2 TXNDC5 TBX6 ETV7 HMCN2 DUSP5 SPIB TPST2 CHRFAM7A ENO2 TWIST1 SLCO2B1 TNFSF8 CCR1 CD48 CD72 IFITM1 CD84 SIGLEC8 LAX1 FGD2 CCN4 SIM2 MIOX GPR68 ST8SIA2 IL6R IFIT3 PTPN22 CALHM6 ZNF831 TNFRSF10C GPR55 TNR FCRLA TFEC CD4 RHOH CAST PRKCB LPAR5 TOR4A MUC7 RGS16 ADA EPHB2 ITGAM GBP4 FOXP3 ARL11 FXYD7 HLA-DRA LAPTM5 C1QC IGSF6 NLRC4 PTTG2 RGL4 TNFRSF13B TSPAN32 HDC CD300A RENBP GBP5 ADRA2C GZMB STAB1 CD27 TBX18 CCR7 SLC68A1 CD8A CCR5 SLC25A18 CCN5 TNFRSF18 POU3F3 TNN ENPP2 OLFM1 CDC25B SLC1A3 C11orf21 TRPV2 HLA-DPA1 ADGRD1 CIDEC CSMD2 SELE BLK AEBP1 TAGAP CHI3L1 SLA2 MARCO CYP2S1 PLIN1 NRROS LRP8 DOK3 CLDN11 CLEC4F SOX18 GPR4 CXCR3 PROB1 SLC15A3 KCNAB3 FN1 ITGB2 QPRT IRAG2 ARHGAP22 SAMD14 CBX2 BATF LIPE LYLDT1 IL7 ANKRD44 EMILIN1 LZTS1 PCED1B ITGAD CRIP1 LEP KMO PPP1R18 PIM1 ODAD4 SCML4 CLEC17A HLA-DPB1 PLXNA4 IDO1 C2 POU2AF1 FGD3 SAMD11 CXCR5 MMP3 GNG4 PTPN7 NRP2 SLAMF6 HOXA1 WDFY4 FCMR IL32 CARMIL2 TERT JSRP1 C1QB PNOC FMNL1 FCRL1 FBXO41 TTC24 BRICD5 ICAM2 GPR25 HLA-DRB5 KLHDC7B STX11 MCM10 MEOX1 SELPLG CR2 CFAP54 CALML6 CCDC69 CPNE5 CHST11 STK10 FOXC2 LY86 PARVG CTSW POU2F2 SCN11A SOCS1 COMP RUNX3 RASA3 LILRB3 AKNA UCN BATF2 PECAM1 GMFG OLFML1 CCL19 CHIT1 B2M NKG7 CD1D SUSD2 TMEM200A SAMD9L CRB2 ARHGAP9 SYNGR3 RORB C17orf67 TBC1D10C CD8B P2RY6 IFITM2 LILRB4 CCDC154 CLEC10A ALOX5AP RASAL3 P2RY10 PLD4 ZC3H12D GPR174 GNGT2 IL17D TOX2 SP140 KLHL6 CLMB FCGR2C AMZ1 GPSM3 CCL8 CPM AJM1 CCR4 NMUR1 ASGR2 CARD11 WAS CDHR1 TMEM150B VPREB3 LGALS9 ADRA2A GIMAP4 FGF18 FGR IL7R ARHGAP45 ANKDD1A IRF4 SLC24A4 SLC2A6 PREX1 H2BC17 KCNJ10 MYBPC3 RFTN1 AMDHD1 ISG15 FCRL3 SEPTIN3 HCK FCGR2B E2F3 SIRPG FERMT3 GIMAP2 ACTR3B MMP9 SELL MICAL1 PIF1 ADCY7 ODAD1 CD6 ADAMTS14 DOCK11 FMNL3 BLNK RBP4 TBXA2R STBD1 CCL24 HFE RELT NKAIN1 FAM216A NDUFA7 P2RY8 PPP1R16B ITGA4 TNFRSF1B CST7 SLC17A9 BST2 H3-7 PARVB TRIM46 BCL2L14 CSF1R DRP2 IL12RB2 SIGLEC10 SLAMF7 GZMK CYP39A1 RELB FLT3LG PLXND1 CCL21 SCN1B NKX6-3 IKZF1 ALOX5 FCRL4 CD3G GAPT ADRB1 P2RX1 FYB1 MFNG EMILIN2 THEMIS2 HCST CD74 LCP2 NCKAP1L TNFAIP2 UTS2R IL10RA ACKR1 TTC16 TEDC2 CIITA H1-5 SLA H2BC7 E2F8 CXCR4 BCL2A1 IL2RA CHKB EPSTI1 PLEK TLR10 RASGRP1 EVI2B FAM131B HLA-A SERPING1 LAG3 LY9 CD7 CIMAP1B OAS2 H3C13 ICAM5 HAPLN3 SUSD3 TAP1 PIK3R5 BEST4 MARCHF1
Column: Table1.xlsx-Human_SjD_vs_HV_DEGs-Gene_name

Paper: PMC12279800
